Gene lists read by software from the paper's tables and supplementary files (Rummagene). Names were converted to human gene symbols, whatever the organism studied; row order is not kept.

Genes (5): CD14, CD19, CD4, CD8A, CEACAM8
Column: main.nxml--Unnamed_1

Paper: PMC7388396
